Paper: PMC10205526
Source: Rummagene, which extracts columns of genes from supplementary tables. Genes are given as human symbols even where the study used another organism, and not in the table's order.

Column: main.nxml--Gene_Symbol
Caption: being the most prominent (represented by red, yellow, and orange colors) as evident in **Table 3**  Summary of breast cancer and type 2 diabetes (T2D) hub genes acquired by study of protein-protein interactionsFGASOCS3UNC5BCFBITGAVEDN2NPY1RC4ASERPINA6HABP2SERPINA1C3C7FGBC4B
Genes (15): SERPINA6, CFB, ITGAV, FGB, FGA, HABP2, NPY1R, C4B, C7, EDN2, SERPINA1, C4A, UNC5B, C3, SOCS3

Column: mmc1.docx-0-Gene_symbol
Caption: MMCList of DEGs(30+15) with foldchange and p-values
Genes (42): MFAP2, FBP1, EDNRB, CEACAM7, PALM3, ACTG2, AADAC, C4A, SMPDL3B, PYY, CFB, SLC44A4, WFDC2, CPA1, NPY1R, FTL, G0S2, PLEKHB1, GAD1, FSTL4, FAIM2, ANKRD1, SOCS3, ADCYAP1R1, CXCL3, WHR1, C4B, EDN2, VTCN1, CST2, SERPINA1, FGB, SERPINA6, SMIM22, DHRS9, C7, SPP1, PEG10, NPR2, UNC5B, HABP2, ANXA9
